Gene lists read by software from the paper's tables and supplementary files (Rummagene). Names were converted to human gene symbols, whatever the organism studied; row order is not kept.

Genes (5): CEBPA, DDX41, ETV6, GATA2, RUNX1
Column: v1.xml-Table_2-Gene; BLOODA_ADV-2026-019942-mmc2.xlsx-Blad1-Unnamed_3; BLOODA_ADV-2026-019942-mmc4.xlsx-Sheet_1-Unnamed_2

Genes (17): ALK, AMELY, ARID1A, ARID2, ASXL1, ASXL2, ATRX, BAP1, BCL10, BCL2, BCOR, BCORL1, BRAF, BRCC3, CALR, CBL, CDK4
Column: BLOODA_ADV-2026-019942-mmc1.pdf-2-ABL1

Genes (16): CDKN2A, CDKN2B, CDKN2C, CEBPA, CHEK2, CREBBP, CRLF2, CSF1R, CSF2RB, CSF3R, CSNK1A1, CTCF, CTNNB1, CUX1, DAZ1, DDX23
Column: BLOODA_ADV-2026-019942-mmc1.pdf-2-CDKN1B

Genes (16): ABRAXAS1, DDX41, DDX54, DHX33, DICER1, DNMT3A, DNMT3B, EED, EGFR, EP300, ETV6, EZH2, FBXW7, FGFR2, FLT3, GATA1
Column: BLOODA_ADV-2026-019942-mmc1.pdf-2-DDX4

Genes (17): GFI1, GNAS, GNB1, H3-3A, H3-3B, HIPK2, HRAS, IDH1, IDH2, IRF1, IRF4, IRF8, JAK2, JAK3, JARID2, KDM5C, KDM5D
Column: BLOODA_ADV-2026-019942-mmc1.pdf-2-GATA2

Genes (10): KIT, KMT2A, KMT2C, KRAS, LUC7L2, MGA, MPL, MYC, NF1, NF2
Column: BLOODA_ADV-2026-019942-mmc1.pdf-2-KDM6A

Genes (16): NFE2L2, NIPBL, NOTCH1, NOTCH2, NPM1, NRAS, NXF1, PAX5, PDSS2, PHF6, PHIP, PIK3CA, PPM1D, PRPF40A, PRPF40B, TENT4B
Column: BLOODA_ADV-2026-019942-mmc1.pdf-2-NFE2

Genes (17): PTEN, PTPN11, PTPRF, RAC1, RAD21, RAD50, RAD51, RASGRF1, RB1, RBBP4, RHOA, ROBO1, ROBO2, RPS4Y2, RRAS, RUNX1, SAMHD1
Column: BLOODA_ADV-2026-019942-mmc1.pdf-2-PRPF8

Genes (17): SETD2, SETDB1, SF1, SF3A1, SF3B1, SH2B3, SMC1A, SMC3, SMG1, SPRED2, SRCAP, SRSF2, SRY, STAG1, STAG2, STAT3, STAT5A
Column: BLOODA_ADV-2026-019942-mmc1.pdf-2-SETBP1

Genes (15): NSD2, TET2, TP53, TSPY4, TYW1, U2AF1, U2AF2, USP9Y, WT1, YLPM1, ZBTB33, ZFY, ZMYM3, ZNF318, ZRSR2
Column: BLOODA_ADV-2026-019942-mmc1.pdf-2-SUZ12

Paper: PMC13657363
